Paper: PMC12692463
Source: Rummagene, which extracts columns of genes from supplementary tables. Genes are given as human symbols even where the study used another organism, and not in the table's order.

Column: diagnostics-15-03089.nxml-Table_2-Site
Genes (13): PSMD1 RPS13 RPS15 RPS16 RPS17 RPS18 RPS19 RPS20 RPS21 RPS23 RPS24 RPS25 RPS5
